Source: Rummagene, which extracts columns of genes from supplementary tables. Genes are given as human symbols even where the study used another organism, and not in the table's order.

Genes (16): AGFG1, AKT1, ALOX5, BCL2L1, CASP9, CCL2, HIF1A, ICAM1, IL13, IL6, MAOA, MMP2, PLAT, SELP, SLC2A4, THBD
Column: pone.0102506.pdf-1-Gene

Genes (14): ACHE, ADORA2A, ADRB2, ALOX12, F3, GABRA5, GATD3, HRH1, HTR1D, IL10, ITGB2, MAPK14, MPO, PARP1
Column: pone.0102506.pdf-2-ene

Genes (22): ADRA1D, BAX, BCL2L1, CTSK, F10, F2, F7, GSK3B, HMGCR, KDR, MMP9, NOS2, NOS3, NR3C1, PLA2G2A, PPARD, PPARG, PTGS1, PTGS2, PYGM, SELE, TGFBR1
Column: pone.0102506.s001.docx-57-Target
Caption: compounds among herbs, a total of 1285 compounds (as displayed in Table S1 in **Supporting Information S1**)  Table S1, All compounds in ten anti-stroke herbs and the corresponding pharmacokinetics parameters. Table S2, Active constituents of anti-stroke herbs and their corresponding ADME parameters. Table S3, The detailed information of docking validation.(DOCX)  Click here for additional data file

Genes (10): ALOX5, F2, GSK3B, MAOA, MAOB, MAPK14, NOS2, NOS3, PTGS2, XDH
Column: pone.0102506.s001.docx-57-Target_1

Genes (17): CASP3, F10, F2, F7, GSK3B, HMGCR, KDR, MMP9, NR1H3, NR3C1, PLA2G2A, PPARA, PPARD, PPARG, PTGS2, TGFBR1, THRB
Column: pone.0102506.s001.docx-58-Target

Genes (14): ACHE, ALOX5, DRD2, F2, GSK3B, HRH1, MAOB, MAPK14, MMP3, NOS2, NOS3, PTGS1, PTGS2, PTPN1
Column: pone.0102506.s001.docx-58-Target_1

Genes (15): ALOX5, F10, F2, F7, GSK3B, MAOA, NOS2, NOS3, NR3C1, PLA2G2A, PPARA, PPARD, PTGS2, TGFBR1, XDH
Column: pone.0102506.s001.docx-59-Target

Genes (24): ACHE, AKT1, CASP3, DRD2, F10, F2, FABP4, GABRA5, GSK3B, HMGCR, HRH1, HTR2A, KDR, MAPK14, MMP3, NOS2, NOS3, PARP1, PIK3CG, PLA2G2A, PTGS1, PTGS2, PTPN1, SELP
Column: pone.0102506.s001.docx-59-Target_1

Genes (13): ADRA1D, BCL2, F2, GSK3B, HMGCR, HTR1D, MAOA, MAOB, NOS2, NOS3, PTGS2, TGFBR1, XDH
Column: pone.0102506.s001.docx-60-Target

Genes (25): ADRA1D, AKT1, ALOX12, ALOX5, BCL2, CASP3, CES1, ESR1, F2, GSK3B, HMGCR, INSR, KDR, MAOA, MIF, NOS2, NOS3, NR1H3, NR3C1, NR3C2, ODC1, PPARG, PTGS1, PTGS2, XDH
Column: pone.0102506.s001.docx-60-Target_1

Paper: PMC4122378
